Source: Rummagene, which extracts columns of genes from supplementary tables. Genes are given as human symbols even where the study used another organism, and not in the table's order.

Genes (55): POLE, FGFR2, PPP2R1A, RNF43, PIK3R1, CDKN2A, ZFHX3, CHD4, BRAF, PTCH1, DAZAP1, SMAD4, KRAS, CREBBP, HDGF, MDGA2, NSD1, DLAT, ZBTB20, SLC3A2, RUNX1T1, CUX1, ZMYND8, UBR5, BRCA2, EDNRB, TEAD2, CDH11, RIF1, ATRX, AMER1, CTNNB1, ERBB4, TET2, KMT2D, NOTCH1, EPHA2, CTCF, BMPR2, JAK1, APC, KMT2B, PTEN, MYBL1, PIK3CA, ARID1A, WDR5, TP53, ERBB3, CENPC, NFRKB, AKAP9, FBXW7, PLEKHA7, SETD1B
Column: aging-12-102657-s001..xlsx-数据分析文件-gene
Caption: 20 bp, which constitutes the targeted region and has a melting temperature of 60-65°C (**Supplementary Table 2**)

Paper: PMC6977685
